Paper: PMC3961139
Gene lists read by software from the paper's tables and supplementary files (Rummagene). Names were converted to human gene symbols, whatever the organism studied; row order is not kept.

Column: v1.xml-Table_1-Gene_symbol
Genes (20): ANXA3, RASA1, MYH9, VDAC1, ACTB, RAB3C, G3BP1, ANXA2, ASAP2, CLIC1, SPTBN1, ARF3, STX1A, RAB1A, FLNA, MYL6, CFTR, CLCN3, RTN4, VDAC3
